Gene lists read by software from the paper's tables and supplementary files (Rummagene). Names were converted to human gene symbols, whatever the organism studied; row order is not kept.

Genes (47): GLO1 APEX1 NRG1 CSF2 PYCARD ADRB1 GHSR NR3C1 CAT VEGFA PLAU PTGS2 SERPINE1 CSF3 PLA2G2A NOS3 CYP2A6 ACHE PLK2 ADRB2 TNF POMC F2R CYP2C19 ABCB1 HSPB1 MT2A ALB SOD2 AHR GDF15 PTGS1 ACE EDN1 ESR1 NOS2 PPARG IL6 AVP GCG HMOX1 RELA GHRL IL1B MTHFR MMP9 AR
Column: srep32400.nxml--GeneSymbol
Caption: compounds in SHD. The targets with high degree (DD > 3) were listed in **Table 5**  The CVDs target informationADCY5CYP2A5NR3C2HTR2AESR1ALDH2CYP1A1NR3C1PDE2AVDRAKR1B1ARALOX5G6PDPLA2G2ARARACYP2A6MTNR1AALOX12GLO1ACHEHTR5ALTA4HSLC6A4RELAADORA1PLK2TSPONOX4GPR35ADORA2AMMP9ADORA3ADRA2BMMP3FABP4SFRP1PLA2G1BAVPR2CXCR1MPOSORDF7PARP1ADRB1

Genes (23): ACHE ADRA1B HRH3 MGAM TERT ESR1 NOS1 CYP1B1 PTGS2 CASP9 CCNE2 CYP2C9 NR3C1 SELP SCD AR MMP9 HSD17B2 CA9 CYP2A6 GLO1 HIF1AN PLK2
Column: srep32400.nxml--Gene_name

Genes (44): NR3C1 MTNR1A RARA RELA SORD TSPO PLA2G2A NOX4 ADRB1 NR3C2 MMP3 ALOX12 CYP2A6 SFRP1 GPR35 F7 ADCY5 PARP1 ADORA1 G6PD VDR AVPR2 HTR5A PLK2 AKR1B1 PDE2A CXCR1 ADORA2A AR CYP1A1 ALDH2 MPO ESR1 MMP9 ACHE LTA4H ADRA2B ADORA3 PLA2G1B HTR2A SLC6A4 FABP4 ALOX5 GLO1
Column: srep32400.nxml--Gene_Name

Paper: PMC5011655
